Paper: PMC8371260 (part 1 of 3)
Source: Rummagene, which extracts columns of genes from supplementary tables. Genes are given as human symbols even where the study used another organism, and not in the table's order.

Column: NIHMS1727190-supplement-2.xls-Upregulated_in_MUT-Supplementary_Table_S1_related_to_figure_1_Significantly_upregulated_and_downregulated_genes_in_UWB1_289_BRCA1mut_and_BRCA1wt_cell_lines
Caption: were effectively suppressed by forced expression of BRCA1WT (Figures 1B, 1C, S1A, and S1B; **Tables S1**)
Genes (1415): NEK5, TSPAN5, HIPK2, STN1, ACVRL1, MRGPRX4, TMEM98, GNPTAB, SIN3A, FBXO15, GATA6, EPG5, CYBB, EFNB3, RAP2B, KBTBD11, CAV1, CFAP299, FAM131B, PIK3IP1, ANP32A, RBM24, KLF9, PLXNA4, MARCHF1, CACNG8, SPHK1, OSBPL5, TSC22D3, SPN, MUC21, ADGRA3, DNAJB5, RLN2, PROCR, ADSS1, ANGPTL1, F7, SLAMF7, PARP2, GLB1L2, GNG4, HERC6, OXA1L, CPNE8, UBE3B, MECOM, LFNG, MAP4K4, CASP4, SDCCAG8, GLT8D2, CFHR3, ZMIZ1, IFI6, MYH3, RASL10B, FLI1, PML, IL1A, PTP4A3, FES, LRRN4, SMARCA1, PCDHB16, ZBED2, CD34, SMIM24, NAA25, ABCG1, CDNF, CDH10, SH3BGRL, BCAN, NR0B1, REN, EMP3, GSDMC, ANGPTL2, PDE11A, MSL3, PKHD1L1, DNAH3, MKS1, PATL2, WNK4, C1orf116, RGS4, TCN2, LAPTM4B, DIAPH2, TPPP, UBXN10, ATP8B3, ERICH3, CSDC2, COQ5, ATG9B, ATP8B2, TRMT2B, EXT2, MYOZ2, CD40, KCNN3, PARP15, EGF, CYP2S1, GNA15, KLHDC1, SORBS1, PNCK, SAMD3, HOXB8, PLEKHG4B, BEX1, CALCRL, CD74, TP53I11, KLF15, GABPA, COTL1, FRMPD4, VEGFA, ARL4A, FOSL1, PMP22, LHX1, CNTN1, KLF2, PKD1L1, OPTN, CRYL1, APOBEC3G, TNFAIP2, GTF2E1, KCNT2, BCHE, THBS3, LRRC2, MYOM2, ITGA4, TRAF5, EXOC3, LPCAT2, NFE2L3, CD22, ISG20, STRA6, SOX4, ROBO3, SNCAIP, CPS1, NPAS2, LPO, KRT85, PLA2R1, SEMA3E, LPXN, HSD11B1, TGM1, BEST3, VIM, SRPX2, MSR1, RXFP3, CDHR3, ZWILCH, AKAP1, BARX1, SCN1B, ABI3BP, RTP4, DKK2, TMEM233, NSMAF, ADTRP, CCBE1, ANKFN1, FOSL2, TCEAL2, MYOM3, TXNRD3, MAJIN, MMP1, CREG2, AOX1, DNAH1, ABCA13, TWIST1, ETS1, STEAP1, SLC17A6, SIK1, ERLIN1, STEAP1B, SLC4A8, TNFRSF8, GIMAP8, SKAP1, DNAH2, SLC15A3, IL1RN, SPACA9, ITGA6, FAM180A, PSD2, SP7, PIK3R6, IDS, IQCK, SLC37A2, LRP1B, SLFN5, KCTD19, ALOX5, MAGEC3, ALOX5AP, TMEM100, ZNF280A, CTNND2, PPP3CA, ADAMTS9, MYL2, ECSCR, GSDME, TMCC1, EXD1, SHISA3, TLDC2, ZNF22, LHFPL5, GALNT6, SLITRK5, FBXO28, PLCH2, DNAJC13, MACROD2, PRSS1, PDZK1IP1, KCNH4, RYR2, CD248, CCDC88B, ADGRG4, B3GNT5, CP, UBA5, MYOF, ZNF660, PCDH18, ZNF334, NIPAL2, LAT2, RNF212, CAMK1G, TMEM176B, B3GNT7, ADGRE2, IL18R1, LAMA4, DHX32, CHN1, NBR1, SRPK2, AEBP1, ARSJ, PABPC1, KIF27, NFYB, THSD7A, HIBADH, OR52N2, SGPP2, NRP1, MTR, DAB2, CFAP54, KRT81, TRERF1, CUEDC1, SYNPO2, ICA1, DTX1, ZNF185, CSF1, SSPN, ZBTB35, FOXO1, SLC4A10, RBM23, FXYD6, HYDIN, DNAJC12, COL27A1, THSD4, CEACAM1, DEPP1, HECW2, LAYN, FRMD3, HOXB9, SYT13, LDHC, TAFA2, PPP1R36, CC2D2A, XKR3, STEAP2, XPO5, IFITM10, SLC35G2, TMEM92, SLCO2A1, ZC3H7B, CXCL10, RPH3AL, SGK1, FMO4, PCDHB10, TMEM176A, DNM1, LIN28B, TNFRSF14, FRK, HCLS1, TMC1, HIVEP2, CDK17, NUP37, LOXL4, PCYT1B, CHST3, ZG16B, SARDH, SPOCK3, MERTK, BEND5, TSPEAR, GBP5, COL6A2, ARHGEF40, PCMTD2, TRO, SERPING1, RINL, ARMCX1, RNASE13, SPNS2, DDO, CXCL16, EPHX2, COL17A1, KDM2B, WNT10A, APLN, MPP4, CLGN, CUBN, CDH13, TLR6, TRPM3, SLC44A4, DOCK9, FIBIN, SAA1, ARHGEF25, ROBO4, LAMB1, GJA4, MAP2K1, EML1, KCNH2, CARD6, CCDC122, DNMBP, ZBTB7C, GPR176, YPEL2, SPRY3, FOXG1, RGCC, AADAC, KCNF1, SLCO5A1, ITGAX, STK39, PARP3, ALDH3B1, DIS3L, GPRC5B, PHF14, ZFHX2, ACOX3, SERPINE1, PARP12, VWDE, MUC16, MYRF, UPK1B, BSCL2, CPXM1, CXXC4, DDX60, P2RX5, ARHGAP40, GIP, DPP8, GRPR, PROM1, PRSS50, GALC, LMO2, CAPN2, LRRIQ4, ITGA7, GASK1B, ALDH1L2, ADRB1, NR1I2, S100A1, RLBP1, S1PR1, CECR2, ACAD10, AOC1, RUNX1, IFIT1, SPOCK1, DRD2, DUS4L, KY, NT5DC3, TWIST2, RMI1, SUFU, TNS3, TNFSF11, SALL1, TP53BP2, PAPPA2, PTN, CDH5, LRRC34, PTPRU, DUSP7, DLC1, B3GALNT2, FRMD6, OR5P2, GAS2, SPOCD1, EFCAB5, PLAC1, TRNP1, ADAMTSL3, GBP2, ADAT1, PSTPIP2, NHLRC4, CNTNAP1, INTS14, RASGRP1, CDH17, HOATZ, GLCE, XK, OTOS, GBGT1, TBC1D2B, HKDC1, CFAP69, DECR1, MT1M, RTL6, FMOD, IFI27, MYLK, TOB1, MRPS30, SPMIP5, KLF10, BGN, SCN2A, ASXL3, GIMAP2, TNFRSF10C, KIAA1755, GJB4, LIFR, SEC14L2, COG2, TRIM54, RASSF9, ZEB1, EVC2, OSCAR, C1S, CDCA7L, IFI44, CMTM2, PYCARD, DACH2, NFIX, AK8, SPATA31F1, COL13A1, COL6A5, MTTP, SERPINB1, CD83, OAS3, STK32A, PLS3, EPHX3, EVC, ITGB6, POF1B, ZDHHC11B, ITGA2, PAQR8, APOL1, NLRP10, CCT8, AMDHD1, KLK10, ANPEP, SERP2, A2M, SDHA, MR1, AKAP3, TMEM128, TMEM106B, TAGLN, CD8A, TSHZ2, DYNLT4, LRRC8C, PLEKHB1, VEZF1, C1GALT1, BCL6B, SLC6A15, RUVBL1, LPAR5, KLF7, CCDC102A, HEY1, LST1, PAX5, NID1, TGM2, CACNA1A, EIF4A2, IFI44L, BATF2, PROS1, ANKK1, C6orf141, ABHD2, PXK, LRRK2, COL1A2, LRP12, AQP1, THBS2, PTGES3L, CX3CL1, CEMIP, MARK1, HAO1, KCNC4, TSPOAP1, PRDM8, ARMCX2, NFKBIA, IL13RA2, ZNF532, ADA2, PRG2, TNS1, RFPL2, SYTL2, GJA1, HS3ST1, TRPC4, ITGA10, DACT1, APOB, TLR2, CFAP47, EFR3B, LXN, SLC24A3, TFEC, USP16, FGF2, DYDC2, TNFSF12, TNFSF15, DPF3, LGALS9, INPP1, LRRC31, DENND3, NOX4, TMEM216, TSPAN3, PHETA1, ASGR1, ZFP36L2, CACNA2D3, NT5E, PRKCG, IL22RA2, SH2B3, PLEKHA6, SYNPO, CEP41, ACR, MMP2, POSTN, ANAPC7, LYST, MMP14, NSG1, SOHLH2, ACE, IMPG1, BNC1, HEMK2, ALCAM, OCIAD2, DHX58, SART3, EDA2R, CAPN8, GATA2, FMNL3, SERPINE2, CLTRN, FILIP1L, HCAR1, PCDHB13, CIBAR2, GUF1, DNAH6, FGF5, PHF11, CERKL, CCDC169, TMEM200A, APCDD1L, TIMP4, SEMA7A, EEF1A2, IL4I1, AXL, CLEC2B, CD59, ISCU, NOL4L, LRCH2, PAK3, SLC26A9, LAMA3, SQOR, APBB1IP, AHRR, PIWIL2, CTSO, CEP170, LAMC1, KLHL3, BTBD19, RERG, PPTC7, DRAXIN, CBX3, NCEH1, PLA2G4F, SPATA20, TNFRSF1B, ALDH3A1, PCDHGB3, F5, PPARG, LAMB4, CCDC136, CPN2, SLC9A9, ADAM8, LTB, PHLDA1, HSP90B1, TNFSF10, RNF152, SUN1, CPED1, DTX3, TLCD5, ACSS3, TMEM156, EXOC6, TMEM144, ELK3, SERPINB7, C21orf91, CEACAM6, LIMD2, FAR2, FAM107A, BCL3, MMD, ADGRF1, EDN1, GIT2, TNFRSF9, TG, MUC1, POGLUT1, ACSL5, HEATR1, NHS, MEX3A, WDR82, MEDAG, IL23A, BACE2, EFEMP1, SELP, PRDM4, RCOR2, BTNL2, JAM2, CREB3L1, LMF1, TMIE, RSAD2, GFRA1, CTNNA3, MUCL3, PTPRM, SPTSSB, LAPTM5, NOS3, CFAP144, COXFA4L3, ACOX2, EPHA7, CTCFL, GLIPR1L2, NGF, COCH, CLTC, NAV3, PBDC1, NEK9, TMEM132A, SLC28A3, SPP1, VAT1L, FGF14, TRIM8, ECM2, ZBP1, SATB1, TIMMDC1, NR3C2, RNF43, UBA7, ANKRD40, TIMP2, XIRP2, COL6A6, DDIT4L, IDH2, GIMAP5, IL6R, FAM167A, GREB1, ZBTB20, L3MBTL4, RPL32, STMN3, ADAMTS7, FRMD4A, BACH1, SOCS3, SYCP2L, EPM2A, PTX3, KLK6, HS3ST4, RTL9, GPR85, SCARF1, KCNB1, SMOC1, XDH, INPP4B, HHIP, GALNT5, MANSC1, CKAP4, TLR1, SDCBP, CTSC, DNAAF11, TMEM237, ST6GAL1, HDAC9, TMEM59L, INHBA, CADM1, TMEM91, ANTXR2, MEF2A, CAND2, RFTN1, OLFML3, LGALS2, C6orf58, DOCK10, CAV2, DNAJA4, P2RY2, RSPH1, TRIM31, IDO1, MALSU1, PATE2, AKR1C1, DEPDC4, MYCBPAP, CCDC14, CARD11, RASSF8, SMPD3, NALCN, RAC2, BST1, PLAT, MYH15, GSN, VNN1, SLIT2, CFAP92, EPHA6, STX16, CR2, GSAP, C5orf34, PTPRB, NUAK1, FGFBP1, FCHSD2, SYT5, DYNLRB2, SPTBN5, MAPK11, HSH2D, SLC47A2, MSI2, NME1, TMEM43, GPR20, CARMIL2, CIDEA, ESM1, MET, CSF2, PDGFB, IL20RB, RPL4, RAPGEF4, PDZD7, GPR4, HGD, POT1, KRABD1, FLNB, SKAP2, GRK3, C3, USP2, KLRC1, VEPH1, MYO1D, IGDCC4, PIK3R4, TMPRSS3, KDR, PLXNC1, PAH, PLCL2, NME5, LAMB3, PLAU, PARP9, MESP2, PADI2, IL12RB2, WNT7A, SLC24A1, PHF20L1, SEL1L3, SPOP, ANKRD7, HMGN5, ROR1, HNF4G, NFATC2, CPLX1, TH, SERPINF2, SNX30, ABCA10, FSTL4, SLC9A5, NNT, SMIM19, PNPO, TRIM37, NEUROG2, HCFC2, CDH4, TRPA1, CMTM7, ST8SIA4, ST8SIA6, ZDHHC15, IGFBP4, FAM216A, PPP1R9B, OPRL1, CYP27A1, PDE4C, INSYN2B, GAS2L3, PTGIR, SFXN3, PWP1, SSH1, SAMD9L, BTG1, ANGEL2, GTF2H3, SDK1, ADRA1D, VMP1, GLG1, SIGLEC15, TSPAN19, TUBA3E, COL6A3, IRAK2, NKAIN2, NKAIN4, NLK, CEP63, HOXB3, PCDHB8, SMKR1, RAET1L, FANK1, VEGFC, SEMA5A, LCP1, PAIP1, ATP2B4, TMEM71, LGI4, IFITM2, MEF2C, ANTXR1, TSHZ3, TFPI, INTS7, LY75, SNAPC1, CDH26, CFAP263, TM4SF1, CX3CR1, CCDC191, TARBP1, RIDA, MRPL39, CCDC141, ITPRID2, ANKRD24, RASGRP3, CLIP2, PKIB, ZMYND12, ETS2, PTPRZ1, RARRES1, ZMAT1, HRNR, EFNB1, VPS8, PROKR2, RALB, NUP42, WDR93, PRKACB, PTPRH, KLF3, EPHB2, ABCC2, BIRC3, CCT6B, KLHL4, BIK, CASP1, CNIH3, TMEM163, THY1, RAET1E, CARD16, DYSF, GATA4, HSPA13, HHIPL1, MARCKSL1, PLVAP, LARGE1, NFKBIZ, PPP1CC, ITGAV, FOXQ1, TRIM14, FLNC, KLHDC8A, CCDC71L, UNC5A, CHI3L1, A1CF, RGS9, UBE2Q2, LRRC43, C9orf43, ADAM28, KBTBD12, ELAPOR1, ZMYM2, MRPS25, MLKL, OAF, GBP4, PHGR1, BLK, MTMR11, SRGN, TAS2R60, EREG, MX1, CDC42EP4, NTNG1, EGR3, ABHD14A-ACY1, HCAR3, PRDM1, KCNN4, HOPX, LHX5, ETV1, TMEM14B, HDX, ZFHX4, CCN6, ZNF175, DYNLL2, GIMAP6, SPARC, CYP46A1, DMBT1, ABTB3, RASA3, ARHGEF3, FBXL5, NRCAM, ADAM32, RAB3GAP2, NHSL2, TP53TG3D, MEFV, ITGBL1, NLRP3, MT1A, ZDHHC4, MMP9, CDYL2, BASP1, ITGA3, ABCB4, PKIA, ITM2A, EIF2B1, ANXA1, PMEPA1, SV2B, USP25, TBC1D5, ZFAND5, TNFSF18, HACD4, CD82, CDK5R1, DGKG, SLC6A8, TCF4, ARSD, NEDD4, TLR5, FERMT1, HHEX, MX2, SPRR2D, SAMD14, EFCAB6, RPL22L1, KDM6A, IRF9, ADAMTS1, BEX3, SELL, LEMD1, CCNB3, DPYSL3, PEAR1, PABPC5, WFDC1, SDK2, CFTR, SDR16C5, ITGA5, FGD6, CTHRC1, RFK, HEPHL1, HVCN1, CHPT1, ZNF215, OLFML2B, SP100, TBX3, SNUPN, STAT5A, REC8, ITGAM, ADPGK, CGNL1, PFKM, CLPSL1, ARL1, VSTM1, ZFPM2, CFAP95, EME1, ADGRF5, HLA-G, SIAH3, CXCL11, CHRDL1, SH2D2A, KCNMA1, LTB4R, COL6A1, IMPACT, MARCHF10, LRRC17, GJB2, IFITM1, SUPT4H1, MGLL, CCDC74B, INHBE, TM6SF1, TNNC2, MARCKS, OR4C6, FOLR2, PTPRR, GLYATL1, MEI4, RPS6KA6, IGFBP6, KPNA7, RDM1, RAB40A, ST3GAL6, TGFB1, SLC43A3, APOL6, ADGRL3, SIRPG, FBXO4, AHSG, PROX1, KHDRBS3, PWWP3B, CHGB, PADI1, CLDN11, COL8A1, SLC16A7, HACL1, PNPLA8, SHC3, FUT8, DCBLD2, IFIH1, POU6F1, DPP4, GULP1, CD6, ATRX, GLIPR1, BTD, IQSEC1, DKK3, TNF, BTG3, WDFY4, CYP11A1, FAM178B, EFEMP2, LRRC15, KCNG1, UTP20, SLC26A7, MEOX1, ADCY4, CHODL, PARVG, GPR68, LCN10, TAGAP, IL33R, XAF1, ALPK1, CTSS, VDR, NTM, NRP2, CSTA, SNCG, SERPINI2, DGKA, KNTC1, CGREF1, CNST, PDCD6, CNRIP1, SYT11, PSMA4, PARPBP, WHRN, ALS2CL, PRRX1, PLEK, TIPARP, TENM4, CRMP1, ATP8B1, CORO2B, ABR, CALB2, C6orf52, TMT1B, TRIM25, RASAL1, LEKR1, DPP6, PTGIS, PDZD2, PIK3CG, KIRREL3, AMPD3, CLC, NLGN1, CAPN6, OASL, KRT78, P2RX7, RAMP2, GAS7, CHST11, FCGRT, DHX40, FBXW8, SIRPB2, PNMA3, HIP1, KDM7A, MALRD1, SPAG9, ASTN1, ASPH, OTOGL, FEZ2, TANC2, CCDC63, RNASE7, GRK5, IFI16, SMAD3, TRAF1, TCTN1, PPP1R1C, TMEM154, CHST4, NALF1, SIRPB1, QPCT, MRPS23, LCTL, NAV1, IARS2, LAMC2, S100A6, RGS10, PHEX, SACK1A, AKR1C3, MYO16, TGFBI, TMPRSS11E, LTN1, SLC43A1, SAMD9, OAS2, ST8SIA5, MGAT5B, ZNFX1, LGR5, MAP4K1, PF4V1, TRIM9, RPL39L, GEM, DTX3L, PLXNA2, CPEB1, MMP19, CORO2A, CAMK2N1, THBD, LIX1L, VANGL2, EDAR, SAMD13, HOXC6, ZNF853, CXCL2, SYT1, ST6GALNAC3, ZFAND6, NFKBIE, RP1, UTP25, HOXB2, CYP7B1, TNFAIP3, AMMECR1, EFHC2, CD163L1, S100A9, DNAH5, ADAMTS6, APP, G0S2, PODXL, CD44, PDE2A, LCK, IGFBP3, PSMD2, TOM1L1, COX11, UACA, UBE2E1, EGFLAM, UTP18, AQP2, REG4, ANKRD28, TMC7, EHF, HS3ST2, PLCH1, NGEF, COL11A1, COL22A1, APOL3, STARD6, SLCO1B3, ARL14, ZFP36L1, CACNG6, GPHA2, CCL20, ARMCX4, DKK1, SYPL2, SCYL2, ATP5PF, NACAD, NCAM2, LY96, UNG, FLG2

Column: NIHMS1727190-supplement-2.xls-Upregulated_in_MUT-Unnamed_1
Caption: were effectively suppressed by forced expression of BRCA1WT (Figures 1B, 1C, S1A, and S1B; **Tables S1**)
Genes (1411): CPXM1, COL22A1, CCDC141, DDX60, TG, LRRC17, GTF2E1, TGM1, HERC6, CFAP299, RSPH1, AOC1, ZFPM2, ZNF660, PDZD2, CYP2S1, TMEM200A, NME1, CLIP2, RAP2B, PARP12, WFDC1, SDCBP, TNS1, CRYBG1, EML1, FIBIN, THBS3, UTP18, TLCD5, MT1M, ZC3H7B, TFEC, EIF2B1, EPHX2, HIPK2, TNFSF11, SAMD3, DPP6, PCDH18, NSG1, SLIT2, CTNND2, DMBT1, CTSC, FBXO28, ADAM8, FLI1, MAP4K4, STK32A, MYOM2, ARHGAP40, THBD, TLR2, CASP4, PKD1L1, NCEH1, HACL1, LAPTM4B, ETS2, FOSL2, SDK1, ABCA13, SMARCA1, C6orf58, GPHA2, FCHSD2, APOBEC3G, VSTM1, POF1B, PCMTD2, AKR1C1, CARD16, MTMR11, OR4C6, CNIH3, PLAT, NKAIN4, ZFHX2, CARD6, HOXB3, NRCAM, CX3CR1, BCHE, TRAF5, YPEL2, FAM216A, PCYT1B, SYPL2, NNT, CSTA, GJB4, DNAJA4, SLCO5A1, PHEX, COL6A5, TSPAN19, RCOR2, TP53BP2, MTTP, CARD11, NAV1, CFAP69, RGS4, GBGT1, SPNS2, TMC1, HNF4G, APOB, IL12RB2, POSTN, BATF2, CNRIP1, CLTC, C6orf141, MRPL39, TNFAIP3, HSPA13, TRMT2B, DYDC2, GPR176, APOL1, FCGRT, HGD, BARX1, ZMIZ1, PPP1R36, NME5, MARCHF10, CPNE8, SERPINB7, CHN1, WDR82, SLC43A1, ASPH, SHC3, KCNMA1, AOX1, PTGIS, PLEKHA6, TMEM106B, SYT11, RGCC, DOCK10, CFAP263, CDCA7L, CXCL16, LY96, DCBLD2, OPRL1, ALDH1L2, EVC2, IDS, NTNG1, TMEM100, ZNF334, MEF2C, ST8SIA4, WDR93, HIBADH, FMNL3, SLC9A9, ABCB4, MR1, PPP1R9B, ZDHHC11B, UBE2Q2, SOCS3, BEX1, SNCAIP, HIP1, LRRC43, LRP12, JAM2, CXXC4, HS3ST1, MYO1D, PROKR2, NACAD, GALNT5, ITGAV, MSL3, PATL2, CARMIL2, ST3GAL6, EDA2R, LEMD1, PODXL, SERPINE2, COL27A1, ASGR1, MPP4, PPARG, C6orf52, MAJIN, NIPAL2, TSPOAP1, ZFP36L1, RNF152, OAS3, DNAH5, MKS1, SP100, LAMA4, KBTBD12, RASSF9, DYNLL2, ZNF175, DRAXIN, KLHDC1, TAS2R60, ARMCX2, DNMBP, FRK, CP, ZFP36L2, TRIM25, CXCL11, TMEM144, ADAMTS7, CHRDL1, GEM, LAMC2, CPLX1, LAPTM5, RBM23, CLEC2B, ANGPTL2, TLR5, SYT1, ST6GALNAC3, GATA6, VANGL2, CEACAM6, DACH2, NT5E, ABHD2, STAT5A, PXK, RAET1L, TLDC2, CNTN1, EFHC2, BEND5, IFI27, LTB, LRRIQ4, GALC, LRRC31, NOL4L, GSAP, AKAP1, TGFB1, FAM180A, PABPC1, MAGEC3, PTGIR, SPP1, KCNC4, FAM131B, SEMA5A, NEDD4, EXD1, MEDAG, HS3ST4, DIAPH2, FEZ2, CLDN11, BASP1, ITPRID2, CSF1, LDHC, OPTN, DKK2, SIRPB2, SGK1, PTGES3L, PLXNA4, CEACAM1, CUBN, TMEM91, IGFBP6, PTPRB, CTSS, ELAPOR1, STARD6, CFAP144, ID1, WHRN, MSR1, ETV1, TRIM8, LGALS9, EXOC3, CMTM2, BNC1, GIMAP6, SMIM19, SPATA20, DTX1, GATA2, MRPS30, MX1, HOXC6, RINL, FUT8, AMMECR1, ANKRD40, LPCAT2, CAV1, RASSF8, DPYSL3, THSD4, CCDC191, AQP2, CPN2, PKIA, SART3, EPM2A, B3GALNT2, DIS3L, GFRA1, SLCO1B3, STRA6, PCDHB10, MMP14, C21orf91, WNT7A, HECW2, C1S, CD59, PTN, TMEM176B, SPACA9, DPP4, MYOF, ADTRP, CCDC63, CGNL1, CAMK1G, HHIPL1, P2RX7, ETS1, ZNF215, DGKA, TSPAN5, RAB3GAP2, ALCAM, RNASE7, TNFSF10, CCDC136, GPR85, CFTR, KDM6A, SAMD9, ADGRL3, SLC6A8, RAET1E, PRDM4, NKAIN2, IFI16, ITGA5, TMEM233, BCL3, NEK9, PARP15, SLC17A6, SELP, TMC7, MUCL3, SIAH3, CCDC14, FOSL1, CEP170, MYO16, FILIP1L, SHISA3, CDYL2, PPP1R1C, PDZD7, NRP2, USP16, KCNN3, HLA-G, DNAH1, ITM2A, SLC43A3, ARMCX4, DNAAF11, RAMP2, PDCD6, COL13A1, NLK, LAMB1, SH3BGRL, PLEKHG4B, SIRPG, RASGRP3, CAPN2, PDZK1IP1, FXYD6, PWP1, EGFLAM, GULP1, PARP2, GIP, TNFRSF1B, COL6A1, HVCN1, MARCKSL1, TCEAL2, CTSO, COL8A1, LCN10, SIN3A, GTF2H3, FGFBP1, SRPX2, ANPEP, HSP90B1, ERICH3, GLT8D2, KBTBD11, ADGRG4, STN1, UNC5A, MYCBPAP, KDR, CPS1, TWIST1, MEI4, TANC2, CMTM7, PLEKHB1, ITGAM, PFKM, CAPN6, TMEM98, PIWIL2, MTR, SUPT4H1, UBE2E1, PALS2, SYT5, P2RX5, PNPLA8, CACNA2D3, LMF1, SLC4A8, SPARC, APP, RASGRP1, RASAL1, LAMB3, ADGRF1, KDM2B, TRPM3, OLFML3, CTHRC1, RALB, IMPG1, TRPA1, CFAP92, SSH1, SEL1L3, OCIAD2, MRPS23, PRKCG, TMEM163, RGS10, EIF4A2, SUN1, RNF212, PAX5, FOXG1, NR3C2, SYNPO, KCNG1, IL22RA2, ANKRD7, EVC, ARL4A, SERPINI2, DUSP7, MACROD2, SP7, PARVG, KLF2, CC2D2A, CDC42EP4, RSAD2, SPTSSB, IL20RB, ARSD, TNFSF12, DPF3, SPOCK3, MEF2A, COG2, ASXL3, PDE2A, ZMYND12, CERKL, SPN, PNCK, SLC6A15, SGPP2, IFIH1, TXNRD3, COL11A1, CXCL2, FBXO4, UTP20, EFNB3, ADGRE2, GIT2, PTPRU, ELK3, CYP27A1, CCT6B, KRT78, DNAH3, DLC1, B3GNT5, ZNFX1, HMGN5, SLAMF7, ANTXR1, TUBA3E, AXL, NCAM2, INHBA, PNPO, PLAC1, PDE4C, GUF1, ARHGEF25, FOXQ1, SRPK2, MGLL, SAA1, ITGA4, POU6F1, NFE2L3, EFEMP1, NHLRC4, LRRK2, DDO, TNFSF15, ATP8B2, TNFAIP2, SKAP1, TENM4, IQSEC1, OR52N2, ECM2, LST1, GABPA, PTPRH, MARCHF1, MYOZ2, MEOX1, ARHGEF40, RFK, ITGAX, CRMP1, TMEM128, ITGA2, NFYB, CCBE1, SAMD14, REN, NFKBIZ, LIN28B, MYH3, CHST3, XIRP2, IGFBP3, PRDM8, TRIM14, BLK, CACNG6, INTS7, GJA1, LRRC2, TMEM71, SYTL2, SEMA3E, A1CF, KLK6, IDO1, TAGLN, MUC16, CAV2, DNAJB5, PROM1, HDAC9, SIGLEC15, HCAR3, EGF, DNAH6, OAF, ESM1, GRK3, CNST, EFEMP2, PKIB, IL23A, ALOX5, PLCL2, CYBB, OASL, PSD2, DTX3L, TMEM156, FLG2, PSMA4, IGDCC4, SNUPN, ADCY4, TRPC4, EGR3, SLC24A1, PLS3, GBP4, PRG2, MEFV, CX3CL1, PAPPA2, PARP3, RGS9, CDH17, C1GALT1, FSTL4, PCDHB8, DKK3, OR5P2, SPAG9, LTB4R, IFITM10, PHETA1, SLC9A5, NUP42, SPRY3, SACK1A, CREG2, EXT2, ZNF853, SLC28A3, EFCAB6, ALOX5AP, TAFA2, CDHR3, GAS7, DUS4L, RPL39L, DAB2, TMEM59L, PTX3, BTNL2, NUP37, KCNF1, LARGE1, STEAP2, SV2B, NTM, GNPTAB, OXA1L, NGEF, DNAJC12, SARDH, PROX1, RPL4, PKHD1L1, CORO2B, AADAC, IFI44, TRIM9, CFAP54, CCNB3, PARP9, C9orf43, CTCFL, TLR6, FMOD, PLCH2, LCTL, ARL14, ITGA3, CD82, DHX32, ACSS3, LGALS2, FOLR2, PARPBP, INPP1, LCP1, NHS, XKR3, SSPN, PML, HOXB9, EREG, VIM, SNCG, KCNN4, CEP63, TGM2, PHF14, CLTRN, LAMB4, EEF1A2, HRNR, PLXNC1, EMP3, OAS2, PPP1CC, ZMYM2, EFNB1, KLHDC8A, ALDH3A1, STEAP1, KDM7A, DPP8, ROR1, ANKRD28, CHGB, ZBTB7C, C5orf34, KLHL3, COL6A3, HS3ST2, LRRC15, PHF20L1, PRRX1, CALCRL, KRABD1, OSBPL5, ERLIN1, CPED1, ADAM32, ADRB1, PPP3CA, TNFRSF14, IQCK, SYT13, FRMD6, SERPINF2, KCTD19, HOPX, SIRPB1, ARHGEF3, MYLK, KRT85, TM6SF1, MMP19, UNG, PADI2, TIMP4, CRYL1, MECOM, FBXW8, VEZF1, LMO2, CUEDC1, ABCG1, CD74, NUAK1, LY75, VMP1, TNFSF18, SMKR1, F5, CORO2A, ITGA6, PIK3IP1, LAYN, ITGBL1, ADAMTS9, ITGB6, XPO5, L3MBTL4, KLK10, ZWILCH, FRMD4A, DYSF, PCDHB13, ZNF280A, PLXNA2, ACE, DHX40, RP1, MERTK, UBXN10, ANGPTL1, CACNG8, EME1, MMP1, MLKL, CCL20, PRSS1, COTL1, LAT2, HCFC2, SCARF1, MGAT5B, HOXB2, FGF14, GIMAP8, SH2B3, CD8A, CCDC74B, KY, CAND2, ZNF532, IL4I1, RIDA, ABR, GBP5, NT5DC3, CADM1, TRIM37, TMEM14B, IL1A, SEMA7A, SDCCAG8, AMDHD1, TLR1, RERG, DNM1, SPOCD1, XK, ARSJ, BTD, PROS1, MESP2, CCDC122, MYH15, MET, INSYN2B, PATE2, ZBED2, NFKBIE, XAF1, SLC26A7, DNAH2, MAPK11, C3, LAMC1, GPR20, NFKBIA, GLG1, PTPRZ1, USP2, APOL6, LIFR, XDH, SDK2, HEY1, ADGRF5, EXOC6, HCAR1, ATP2B4, MMD, QPCT, PLA2R1, PMP22, IL6R, KLF3, IMPACT, EFCAB5, ZBP1, ZBTB20, ST6GAL1, ZMAT1, HCLS1, MYL2, IGFBP4, EDAR, INPP4B, RMI1, GPR4, ANKFN1, SALL1, GALNT6, ADAMTS1, SATB1, PAH, LYST, KLF10, TCN2, GSDMC, HOATZ, CDH13, DOCK9, ABHD14A-ACY1, TNFRSF8, AK8, TCTN1, TIMMDC1, SMOC1, LGI4, CDH4, SLC37A2, FES, FAM167A, CCT8, MEX3A, ALPK1, ATP5PF, DNAJC13, SLC4A10, KIAA1755, NEK5, MYRF, PRDM1, KRT81, GLB1L2, SMIM24, VEGFA, PIK3CG, S100A9, NPAS2, ZEB1, WDFY4, ST8SIA5, ACVRL1, GNA15, DGKG, NSMAF, VAT1L, USP25, CD6, COL1A2, TMEM154, VEPH1, CCDC169, S1PR1, IDH2, PDGFB, RNASE13, CLPSL1, TMIE, AEBP1, PTPRR, FGD6, OTOS, ASTN1, CXCL10, SLC26A9, TP53TG3D, PTPRM, KIRREL3, SIK1, ATG9B, KLF9, OLFML2B, TOM1L1, IARS2, TH, CDH26, ANKK1, NALF1, FBXO15, CR2, AKAP3, BIK, PTP4A3, BIRC3, NLRP10, CSDC2, SAMD13, SDHA, ZDHHC4, BGN, IFI44L, CIDEA, ALDH3B1, GRK5, SERP2, PAK3, SCYL2, IRF9, RYR2, ZFHX4, TNS3, INTS14, FBXL5, DTX3, RNF43, UPK1B, NOS3, TP53I11, SERPINB1, REG4, CAPN8, PADI1, NOX4, ISCU, HOXB8, AMPD3, TMPRSS11E, MMP2, GJA4, RTL6, EFR3B, CCDC102A, EPHX3, ZDHHC15, KCNT2, GLIPR1L2, SYNPO2, TWIST2, PPTC7, PLVAP, CD22, BTBD19, NHSL2, NALCN, COX11, ADSS1, ADA2, CIBAR2, APLN, ABI3BP, ATP8B1, LHFPL5, NGF, FGF5, OSCAR, TBC1D5, CCDC71L, ANKRD24, MRPS25, SLC44A4, CPEB1, PEAR1, GATA4, LRRC34, SPATA31F1, BSCL2, LOXL4, PSTPIP2, CD44, ST8SIA6, G0S2, UBA5, TSPEAR, ANAPC7, GNG4, HYDIN, S100A1, SNAPC1, AHSG, ADGRA3, HHEX, RPL22L1, SPOP, ABCC2, DYNLRB2, BST1, SLFN5, CTNNA3, KHDRBS3, TOB1, ABCA10, NFATC2, RARRES1, DYNLT4, PLAU, ADPGK, LCK, CECR2, CALB2, POT1, LXN, RXFP3, AHRR, COXFA4L3, AQP1, PDE11A, VDR, GLCE, SKAP2, STK39, BTG1, TAGAP, SYCP2L, CD83, GIMAP5, LEKR1, CGREF1, SPMIP5, SPHK1, CHODL, UBE3B, CLGN, TRERF1, SERPINE1, LTN1, SMPD3, TIMP2, LGR5, IL33R, GBP2, DECR1, NLRP3, KCNH2, TMEM237, CREB3L1, TMEM92, CHST4, BEX3, ISG20, IFITM1, MARK1, EPG5, GREB1, TARBP1, ANGEL2, NID1, RUNX1, EPHA6, THBS2, MANSC1, PRKACB, FAM107A, CD248, TFPI, BCAN, PHGR1, ACOX3, GPRC5B, HHIP, LPXN, SPOCK1, WNK4, CLC, STEAP1B, TGFBI, PLA2G4F, ARMCX1, CASP1, KLHL4, LPO, FRMPD4, SUFU, KLF15, MYOM3, ANTXR2, SCN1B, EHF, HKDC1, B3GNT7, RASA3, CD163L1, ZFAND5, RPS6KA6, ZBTB35, SQOR, ANP32A, TBC1D2B, RFTN1, NPIPB2, ROBO4, PBDC1, THSD7A, ALS2CL, KPNA7, SORBS1, PROCR, TMCC1, NLGN1, CEMIP, SLC47A2, SOHLH2, ATP8B3, ADRA1D, F7, SMAD3, HSH2D, DDIT4L, SEC14L2, RBM24, REC8, FAM178B, RAB40A, EPHA7, DHX58, THY1, CDK17, RAC2, SLC15A3, CHST11, ADAT1, LHX5, TRNP1, FAR2, FOXO1, HDX, NEUROG2, COL6A6, TRO, GRPR, ACSL5, CDH10, TM4SF1, TMEM43, C1orf116, CDNF, TNF, STMN3, COCH, VPS8, MMP9, DKK1, FERMT1, HACD4, RPL32, HIVEP2, GSDME, SH2D2A, ANXA1, TNFRSF9, DACT1, KLRC1, SLC16A7, ZNF22, CYP7B1, SLCO2A1, KNTC1, KIF27, ARL1, LPAR5, RFPL2, CFHR3, IFI6, MSI2, SPRR2D, AKR1C3, IRAK2, SFXN3, PNMA3, MALSU1, HSD11B1, PIK3R4, BACE2, TRIM31, STX16, GLIPR1, EPHB2, ADAMTS6, PABPC5, CCN6, PYCARD, APOL3, CDK5R1, TSPAN3, HEMK2, HAO1, GLYATL1, SOX4, CD40, S100A6, TBX3, SDR16C5, CNTNAP1, ECSCR, TCF4, GSN, UACA, GAS2L3, CACNA1A, LRP1B, ACAD10, COQ5, COL17A1, ATRX, RPH3AL, KCNH4, MUC1, CCDC88B, BCL6B, SCN2A, PMEPA1, GIMAP2, LAMA3, PHLDA1, OTOGL, TRAF1, REXO5, MT1A, A2M, FANK1, PHF11, TSC22D3, LRRC8C, ADAMTSL3, CYP11A1, ZG16B, GPR68, ROBO3, KCNB1, HEPHL1, FMO4, TMPRSS3, RTL9, RTP4, CBX3, DEPDC4, COL6A2, TIPARP, PSMD2, GASK1B, MRGPRX4, EDN1, LRRN4, NAA25, POGLUT1, VEGFC, SNX30, FGF2, WNT10A, SELL, TSHZ2, MALRD1, BACH1, SLC35G2, GJB2, VNN1, IFIT1, NFIX, ABTB3, PCDHGB3, VWDE, SERPING1, CYP46A1, P2RY2, DEPP1, TMT1B, CFAP95, CD34, CAMK2N1, PWWP3B, IFITM2, SAMD9L, LFNG, CEP41, FLNC, ITGA7, ADAM28, DRD2, BEST3, CSF2, MAP4K1, SLC24A3, TSHZ3, HEATR1, ITGA10, LIMD2, IL1RN, TPPP, NAV3, CHI3L1, MUC21, CDH5, TRIM54, APBB1IP, PF4V1, ZNF185, TMEM216, PAIP1, PAQR8, INHBE, GAS2, ACOX2, FLNB, UBA7, TNNC2, TMEM132A, CKAP4, KLF7, SLITRK5, MAP2K1, NBR1, APCDD1L, PLEK, SPTBN5, RLBP1, ZFAND6, FRMD3, LRCH2, TNFRSF10C, ICA1, NR0B1, NRP1, CHPT1, PLCH1, MX2, UTP25, BTG3, IL18R1, RAPGEF4, SRGN, NR1I2, TMEM176A, DENND3, IL13RA2, RLN2, ACR, RUVBL1
